Paper: PMC12874622
Gene lists read by software from the paper's tables and supplementary files (Rummagene). Names were converted to human gene symbols, whatever the organism studied; row order is not kept.

Column: v1.xml-Table_1-Interacting_Proteins
Genes (17): LARP4 LSM11 IGF2BP3 WDR33 DDX55 DDX3X CSTF2T RBM10 RBM15 ADAR FUS NKRF TIA1 HNRNPU RBM6 GRWD1 MOV10
